Paper: PMC9458767
Gene lists read by software from the paper's tables and supplementary files (Rummagene). Names were converted to human gene symbols, whatever the organism studied; row order is not kept.

Column: v1.xml-Table_3--Writer
Genes (5): BAZ1B, BRCA1, RPS6KA5, SETD6, UBE2N

Column: v1.xml-Table_5--Writer
Genes (7): DOT1L, EZH2, KAT5, KMT2A, RPS6KA5, SETD2, SUV39H2
